Source: Rummagene, which extracts columns of genes from supplementary tables. Genes are given as human symbols even where the study used another organism, and not in the table's order.

Genes (308): NF2, OXGR1, MMD, APMAP, DNAJA4, ARHGDIA, FAM180B, ASIC2, CALHM1, EXOSC1, FBXO22, TTC19, MPND, PROSER3, ASB16, GRIN3A, TEDC2, DZIP1, MTRFR, ZNF229, PSMD3, POLR1G, APC2, NUAK1, LRRC4C, FBXO21, MBNL2, PRDM15, DDX6, KLHDC4, FXYD6, SESN3, PIANP, GGN, RASL10B, NHSL2, NRGN, CBARP, IL17RA, SEPTIN5, DDA1, NALF2, ACOT8, PPP6R1, DNAJC24, DCUN1D2, GEMIN4, ZNF563, PABPC1L2B, SARM1, FKRP, DNAJA3, CATSPERZ, MPPED1, CDK8, MATK, RAB18, KLHL26, BTBD1, PANX2, TACR2, CDON, CLTCL1, BBIP1, SPMIP5, KDM8, ATP2A3, ASB7, PRICKLE1, ANKEF1, MGAT5B, DDX3Y, PDYN, CDR2, UTP14C, EPN1, FZR1, SBNO1, NPTX1, HSDL1, SSTR3, TEDC1, CCNE1, MEIS2, PARG, RILP, FGF14, B4GALNT1, DMKN, NOVA2, ARSF, EFL1, ERCC2, ACOT9, MAP3K10, SIN3B, GRP, CCDC184, COL6A1, FBXL16, LRRC37A, CYP46A1, ABRAXAS2, INSYN1, ZNF574, FOXJ2, ANKRD27, LRFN1, ZNF628, GART, CCDC183, RHBDL1, MYO15A, ZNF630, R3HDM2, RPAP1, URB1, KDM2B, ADGRL1, ZNF519, KATNB1, JPH3, FXYD2, INO80C, L1CAM, NAPG, MBD1, DLG3, PWWP3A, BEAN1, CSRNP2, RGS9, KLHL34, C11orf58, NOTUM, ZNF521, ZNF48, ASGR1, LYSMD2, GNS, WNT3, RTN4RL1, ABCD2, RUSC2, EDN3, RNF26, SLC37A4, CELF4, RBM11, PTPRR, PPP1R13B, ZBTB25, ZFP64, COL27A1, CAPRIN1, NR4A1, SLC7A1, DACT1, PSMD11, SFRP5, ADAMTS8, GPATCH1, ZDHHC22, PSMD7, CAPRIN2, GNAO1, PRR19, LGMN, MAGED1, SLC25A16, NTN4, ANKRD26, TSGA10IP, SLC35C1, C14orf132, SLC12A1, MRTFB, NEUROD2, MINK1, BAIAP2L2, MACROD2, XPOT, LRRC4B, TOR1A, MIP, PTMS, DPF1, TMEM266, RAB26, ABCG4, CIAPIN1, KIF3B, FIBCD1, TSPAN18, NPIPB12, ARHGAP35, STOML1, BMP4, ZNF597, CNTNAP1, EIF3C, ZFYVE1, FAM171A2, PIP5KL1, ZNF57, UNKL, SLC38A6, GVQW3, CPLX3, ARHGDIG, ZSCAN29, STAC2, PSPC1, SF3B2, GALR2, SCAMP5, AKAP1, TOM1, JAG2, SLC25A17, CDH3, CFAP410, C2CD2L, MLLT1, ZNF213, CNTN1, GIT1, MMS19, GMPR2, TCEA2, EIF1AD, NIPSNAP1, NUP88, TADA2A, L3MBTL1, BCR, LIG3, SACK1H, ELK3, GALR3, ENDOV, DCAF4, DESI1, GPR137C, KCNA5, OTUD7A, DEDD2, ZWINT, LIN52, GAREM1, KNSTRN, HCCS, UNC45A, GOT2, ACLY, HLF, PGAP6, SMIM10L2B, RNF215, RHNO1, SLC47A1, MTCL1, KLLN, SEZ6L2, CACUL1, AIRE, TTC12, ZNF562, CD6, THAP10, M6PR, LTK, EBF3, PNPLA3, ELAVL1, SIM2, TSC22D3, CCDC34, CACNG4, CACNA1G, TMEM245, RBFOX2, RBBP7, TTC8, DGKE, TPCN2, MTFMT, PDZD4, SETX, DACH1, RTN3, CELF6, ZNHIT2, TUB, COMMD3, ZNF559-ZNF177, PPP1CA, TRAP1, KRTAP5-9, MAGIX, FAM161B, SAMD15, TACC2, CCDC92, WDR4, SLC9A6, LZTS3, PPM1F
Column: elife-70779-fig8-data2.xlsx-Raw_enrichment_results-Unnamed_450
Caption: of the adjusted p-value of each term. See also Figure 8—source data 1 and **Figure 8—source data 2**  Enrichment results of the genes in the consensus module (colored ‘turquoise’)

Genes (306): TRHDE, SHANK1, CDH8, CASKIN1, UBE2D1, HINFP, USP2, GSG1L, DNAAF9, NUDT14, SEC14L4, RPUSD4, FBXW9, PORCN, MEIOC, SNAP25, YBX2, WASF3, EPX, DRD2, RABL6, ZFR2, BECN1, TBC1D30, NR2E3, CATSPERG, CRY2, RAI2, SUGT1, DPAGT1, TCERG1L, ANKRD54, GAS6, DUS1L, PUS7L, AMFR, RAB40C, APC2, PCNT, ZSWIM3, SPTB, EFNB2, PACS1, MIEF2, SLC39A6, GSKIP, TCP11L1, HS3ST2, PKNOX1, SBNO1, PLPP7, EIF2S3, TM6SF1, ZNF582, ZFTA, RPAIN, LSM14B, CACNA1H, RPTOR, MSL1, SMC2, COQ6, KCTD13, NEURL1, TLE5, MASTL, CIC, ELFN2, RNF121, SYNJ1, AHSA1, HSPA12A, USB1, PTCHD1, ATP6V1G1, PEAK1, CORO6, HAS3, ALKBH6, CAPN5, GLG1, API5, DENND5B, ESCO1, ADCY9, SUMO3, STS, UNC119, DNMT3B, FAM156A, TMEM266, SKA3, P3H3, RNF157, TDRD12, PTMS, SREBF2, ASXL3, DUSP14, MMP21, ZNF689, ARHGAP35, USP20, RASD2, CDC25B, PLEKHA1, TSPAN9, NIPA2, FRRS1L, ZNF385C, GABARAPL1, SSTR2, CTU2, IFT38, SLX4, TESK1, FBXL16, GTPBP3, RTL6, EIF3A, REXO1, DUT, TBC1D10C, ISLR2, CDC50B, RNF26, MAZ, UBE2G1, DEDD2, ARIH1, TM2D3, SPRYD4, TMEM63C, STK35, SGSM2, GNS, AKAP10, POLR2C, CYP1A1, ZNF597, DDX21, PGAP3, NOG, ZNF780B, CDK17, MC4R, SPRED3, TMEM121B, GOLGA7B, CFAP410, CHRNA5, SCARB1, GNAL, MYADML2, MMS19, C17orf107, SCN4B, CST6, SLC2A11, ZNF426, CHGA, BRSK1, PYGB, TUBGCP4, AKAP8, SLC37A1, OPRL1, ZNF317, ACOT4, SHFL, EIF1AD, PSPN, LRRC37A2, PPP5C, CHAF1B, SMIM10L2A, KCTD1, NPAS1, VAMP1, CCDC92, ARVCF, PPHLN1, TTC9B, FGF13, RPUSD2, CDK5R1, GDAP1L1, AMDHD1, SLC24A3, ESRRA, ANKRD2, KRT86, RAD51D, CDIP1, EFNA2, WASHC2A, PDHX, HLCS, RPP25, SLC37A4, TBC1D24, TRPM2, MEI1, SEMA6B, GNG13, MZT1, PGAP6, PARN, RCCD1, ZMYM3, FAM90A1, SHOC2, RPRML, ZNF180, ST13, RHOF, TMEM145, BOLA2, ANO1, GNPNAT1, RSPH14, NEUROD2, NCR3LG1, CRTC1, SLC2A13, POLR1G, TDP1, CLCN7, TRPC6, PRPS2, NRIP1, RTL5, FAM241B, VWCE, AKAP1, UBL3, METTL15, CYP24A1, SYP, OCEL1, DCC, KLHDC4, CCDC106, INHBE, TMUB2, DNASE1L1, PTF1A, TGM1, VAPA, CPEB1, ADAD2, RIC8B, SYNDIG1L, TK1, MFSD12, TMEM132E, CA10, KCNJ4, POU6F1, SLC25A25, RIC3, CDKN3, KANSL2, CAPN1, GPI, GPR162, NOS1, MMD, EML1, MRM1, TDRD9, DAAM1, ZNF106, PABPC1L2A, CMTM1, TSC1, SPRED1, GRINA, MBNL2, TIMM22, CABP7, FOXRED2, CENPV, SHANK3, TSHZ3, SETBP1, RTN4RL1, RPAP1, CACNG5, IFIT1, NPTX1, RTN4RL2, CHRNA7, TMOD2, SULT4A1, RAP2A, TP53I11, PKNOX2, PDCD7, FXYD6, MARCHF9, OPCML, FOSB, MPP7, PAK3, NPHS1
Column: elife-70779-fig8-data2.xlsx-Raw_enrichment_results-Unnamed_451
Caption: of the adjusted p-value of each term. See also Figure 8—source data 1 and **Figure 8—source data 2**  Enrichment results of the genes in the consensus module (colored ‘turquoise’)

Genes (309): ADAMTS13, PANK2, TRPM2, POMT1, CHTF8, PTPRA, ARHGDIG, SRPRA, TANGO2, MNT, ADCY9, PRC1, PANK1, RUNDC3A, CLIP3, ATP6V0C, RYR1, SULT1A4, ACACA, RNF121, KLK5, PITPNM1, LMO1, WIZ, CLCN4, NAP1L2, ADAT1, TUBA8, TRAPPC2, YPEL4, AACS, SBK1, NUP93, SLC12A5, FITM2, PRDM11, MAST1, MYBBP1A, JOSD1, DOK4, PDE2A, DEGS2, MMP15, TMEM132E, PAK1, GNAL, PCDH8, LRRK2, RS1, ABHD8, DOC2A, COPS2, SLC12A6, KSR2, THY1, KLC2, RAB11FIP3, ARK2N, PSMC1, M6PR, FBXO22, KATNAL1, NOG, PTGES2, ZNF628, VPS26B, RPS6KA4, ACOT9, PIGS, NALF1, WAC, NGB, AJM1, CELF5, SIRAL2, ABTB3, COG1, CAMTA2, SEC14L6, ZNF526, HACD3, ATRN, DGKE, ASAH2B, PEAK1, NOMO1, ANKRD27, PGAP3, JKAMP, EPX, P3H3, SLC25A45, SLC6A4, SS18L1, RABGGTA, NIPSNAP3B, ANKRD2, SAMM50, GRK3, ZW10, MAP1S, GRK5, KIAA0753, USP10, CST6, PRPSAP1, RAB18, RAP2A, MEGF8, RUNDC1, SEPTIN3, RPRML, KIFBP, GLYR1, GNG13, ATCAY, SLX9, NOL4, FGF13, BBS4, CDC6, GLS2, KCNA4, PNMA1, NONO, AP3B2, SLC25A23, CDT1, BICD1, FASN, PVR, SENP8, IL13RA2, BEAN1, GNAZ, BCL7A, OR7D2, PPP2R2D, TUBGCP5, CHAMP1, FJX1, TSPOAP1, ADRA2A, KCNJ11, FXYD7, MAGED2, CSTF3, FAM222B, ZSCAN2, PAFAH1B3, CRTAC1, IGSF5, MOCOS, CFAP119, SCN2B, USP31, RRP1B, MORN4, LRP3, INSM1, TSLIG3B, ZNF667, AFF2, BAIAP2L2, CORO7, ABCG4, GNB3, HYOU1, ZNF410, MROH1, MAPK8IP1, ELK3, ADAM12, IPO5, MSL1, TMEM179, HSD17B12, STN1, LEO1, NLE1, CITED1, SLC25A42, GINS1, KPNB1, BCL2L10, DUS1L, ULK3, CDH2, CCDC144A, PRICKLE1, WIF1, NLRC3, ZNF74, GDI1, EPB41L4B, CCDC157, CACNA1H, PCSK2, DOK5, THNSL1, PLK5, WDR7, SCN8A, MOAP1, CACNA1F, USP22, GPATCH1, SPRYD3, GPR107, CHRNA3, CCNP, ZGLP1, TMEM62, USP25, RPTOR, IFT38, PKNOX1, RANGAP1, GGN, TMEM268, SOCS7, USP2, SIM2, GPR12, ATP6AP1, CYP1A1, LIG3, KCNH4, DBF4B, DNAJC28, TIPE1, SACK1G, FSCN2, ANKS1B, CACNB3, MLST8, FGF9, COL13A1, KLF16, EIF2S3B, SLC16A8, GAL3ST3, TBC1D25, APC2, CEP126, SLC35D4, ADARB1, TPSB2, ALKBH1, KIRREL2, LINGO1, HLF, TFAM, BTBD6, CA9, KCNC2, SYNDIG1L, NEURL4, RBFOX2, RHBDL1, PIN1, TAB3, CDKN3, SCN4B, TP53BP1, FAM24B, KPNA2, TMEM117, RAD51, ACR, STT3A, EPN1, PARP11, KCTD17, CA7, LRRC57, TMEM121B, MAP3K10, VRK1, LTBP2, KLF5, BBC3, DPH1, GCH1, OPA3, MATK, PRRT2, RNF152, PDZD8, ABR, C2CD2L, ZBTB25, PNMA8A, MAPK8IP3, CYP27B1, DDX55, PIANP, BAIAP2, NECAB3, CANT1, SPINDOC, MARS1, MPPE1, NHSL2, LRRC10B, FOSB, LOC102724200, RAB15, SREBF2
Column: elife-70779-fig8-data2.xlsx-Raw_enrichment_results-Unnamed_452
Caption: of the adjusted p-value of each term. See also Figure 8—source data 1 and **Figure 8—source data 2**  Enrichment results of the genes in the consensus module (colored ‘turquoise’)

Genes (305): TINCR, METTL1, CNTN1, TMEM266, SEL1L, MFSD12, YARS2, HOMER2, HK1, PLCXD1, MAP2K1, MPZL3, DMWD, GCHFR, TRO, PDXDC1, PIP4K2C, RTN1, PPP1R3F, OLFM4, TMEM184B, PEX26, RNF26, CACUL1, PABPC1L2A, TBKBP1, ACY3, TSPAN18, RBFOX3, SCARF2, LRRC20, LRRC37B, ZNF592, ADRA1D, NRXN2, SCARB1, CCNDBP1, SYT13, TDRD12, NAPB, PHYHIPL, DGKE, CHIC1, PI4K2A, ZNF562, IPO5, FBXO3, CMTM4, FRMPD4, LIG4, UBR7, INSYN2A, IDH3A, HCN4, ARK2C, CYGB, LTBP2, PGP, FLOT2, HSFX1, EIF2S3, SYNE4, NAPA, UBE2I, BIRC2, ST8SIA2, CACNA1H, CBFA2T3, WSB2, U2AF1, FHOD3, UPK1A, VAT1L, CPAP, PIGQ, PTPN3, GABARAPL1, WDHD1, MAGEL2, TCF20, KPTN, NPIPB12, GNB5, PLD3, CNNM1, CFAP20, GPI, TOMM40, CERK, ARHGDIA, WAC, CLTRN, KPNB1, NLE1, UCHL3, PGAP6, LOC122526780, YEATS4, CNFN, P2RX5, B4GALT6, MCAT, GDI1, RND1, OSBPL8, TSPOAP1, HAP1, LPCAT4, ADISSP, GAL3ST3, PVALEF, FIGNL2, NOS2, SHFL, HINFP, FASN, IGLON5, FAM219B, ARL2BP, KAT14, PARP6, GNRH2, MSL1, SGSM2, AREL1, ABCC8, SYT7, CEP170B, CDIPT, CHODL, PUS7L, CRK, METTL22, AFG3L2, SUMO3, EPOP, SCX, CPLX3, WIPF2, PMEPA1, RAPGEF1, FAHD1, ALOX15, TP53RK, BLTP3B, PNMA8B, SEZ6L, DNAL4, BORCS8, RMC1, CNIH2, FAM161B, PRDM4, PCP4, LANCL3, GALK2, STK24, CSTF2T, TADA2A, CORO7, NCAM2, MAPK6, GPHN, GSK3A, HYLS1, EPS15L1, CUL2, KCNN1, GATD3, ARHGEF17, RNF215, USP12, TMEM191B, UNKL, CAPN12, RCN1, GCH1, TMPRSS6, CDIP1, DPYSL4, DDA1, ATP6V0A1, CCDC106, HRH3, VAT1, CSNK1D, SLITRK4, SYNDIG1L, B3GNT4, SLK, TNFRSF11A, MINAR1, UBL4A, NANP, NHSL2, CCL3, WARS1, HLCS, AP1M1, ATCAY, RTL6, REXO1, MPPE1, YPEL2, FBXW5, SLX4, MMD, AKAP5, CRB3, NELL2, VPS11, ARSG, BCR, SNRPN, PDE2A, UBE2L5, CSNK1G2, NEDD4L, ARMC7, TLCD3B, DGKZ, TRIM66, ZNF529, PARP2, THYN1, INPP5F, PCBP3, TEDC1, MAP1LC3A, GBA2, LINGO1, CDK17, ZDHHC5, AQP11, SULT1A2, MYG1, WDR76, SF3B2, CCND2, GART, TTC7B, GSE1, EEF2, SCN2B, UTP4, FDX2, TAL2, CREBL2, GRIK4, PVALB, KATNB1, PRR19, AHSA1, PTGES3, ZFP28, VTI1A, WDR13, AKAP1, SLC2A6, FAM171A2, FARSA, TBCEL, DESI1, LIG3, LRRC36, PTMS, FAM222B, ADARB1, C10orf88, STX1B, SCYL1, LRRC4C, RTL5, FBXL16, SLC35E4, SH3KBP1, ADAM11, RASGRP1, C11orf71, TNK1, GPR158, USP5, FLCN, SPRED3, ZFP3, HTR7, TMEM132B, ZNF667, ASTN2, MARK2, EARS2, NCS1, GNB3, NLRC3, PDPK1, EML1, B9D1, DNM1, CCDC188, KCNJ4, FOXRED1, HAUS2, NOP9, WDR44, RIMS4
Column: elife-70779-fig8-data2.xlsx-Raw_enrichment_results-Unnamed_453
Caption: of the adjusted p-value of each term. See also Figure 8—source data 1 and **Figure 8—source data 2**  Enrichment results of the genes in the consensus module (colored ‘turquoise’)

Genes (314): SF3B2, MYRFL, KRT17, UBFD1, NUP50, CAPN12, SPOCK2, GPATCH1, ALPK3, TIRAP, TUBA8, DPAGT1, FOXK2, TTC36, ADAMTS5, GNAS, G6PD, STEEP1, MEGF8, ATP23, DAGLA, ATP6V0D1, ACVR1B, CALM3, AFG3L2, HNRNPL, SLC38A1, KLHL22, JPT1, UNC79, JMJD6, OTUB2, SULT1A1, HAPLN4, PPHLN1, MLX, SLC35E4, DYRK1A, DTWD1, FBXO31, ATP8A2, GPR19, RCOR2, TACR2, TNFRSF11A, PIN1, PHLDB3, KLF16, GPR162, SCAMP5, GPR68, NOG, CPEB3, HMCN2, TAOK3, IDH3A, ACAD8, MRPL10, SAFB, GOT2, MYO5A, ZG16B, PACSIN2, USB1, ARK2C, SETX, PKP2, SLC35C1, DNAJA3, KCTD17, SYNDIG1, MGRN1, MMP24, RIT2, PCDH20, MPZL3, PIP4K2B, COL6A1, WDR25, GAL, SCARB1, ZFP28, SLC43A2, KCNB1, PACS1, PDGFD, TMEM132C, ASMTL, SLC23A2, AP3D1, ZNF248, SEH1L, SCARF2, ACTR6, FLRT2, AP1S2, TMEM62, RASL10B, TRPM2, RTL5, DKK1, KCNMB4, TTLL12, SLC35E1, ZSCAN29, TECTA, EEF2, CLCN7, ZBTB7A, PNMA6A, MEI1, DGCR6, DUOX2, ZNF529, ACACA, DDX25, MAPK8IP3, GNG13, GOT1, SCRT1, B3GLCT, TRIM32, FBXO34, ARHGEF17, GAREM1, MRLN, SIX4, ANGPTL6, TMEM186, POLR2A, NIPA2, SYT1, CBX4, BMERB1, GAD2, ENO2, AVPI1, IDS, STK24, CELF4, API5, CERS3, ECPAS, EIF2S3B, SLX4, SSTR3, VMA12, PRDM15, KCNJ4, RNF112, SLC9A5, TMEM229B, ZSWIM9, GJD2, FSCN2, RASGRP2, EPS15L1, MAGEH1, HIPK4, ARHGEF7, RNPS1, USP2, SEZ6L2, FSIP1, DNAJA4, SOCS7, CCNY, ST8SIA5, BCL2L10, RAB40C, KCNC1, SLC5A3, KLHL33, KIRREL2, MINK1, TIGAR, UBE2I, STK32C, ADAMTSL2, CALR, PAFAH1B3, LCTL, FXYD7, AP5S1, RHBDL3, MAN1B1, LTBP2, OSBP2, BRI3BP, MAST3, SLC16A2, PDXK, FTCD, MAZ, RAPGEFL1, GTPBP3, MED31, EPN1, CMIP, PDK3, HAS1, ZNF668, CITED1, CSNK1D, ESRRB, WARS1, VPS33A, NBR1, CHAF1B, C11orf68, TBKBP1, RHOV, SNURF, CALCOCO1, NPTXR, FLOT2, NPTN, ZNF778, PSTK, PRDM11, MAPK3, CABLES2, WSCD2, ZNF382, TTC39C, DRG1, GEMIN7, TAFA5, ASPHD2, MCTS2, TRAP1, PRPS2, TACC2, RAD23B, MYADML2, TBCEL, USP5, MEIOB, FKBP11, APPBP2, DHRS13, JAG2, PTPRE, ANKS1B, PRIM1, TMEM8B, COQ6, NUP88, ZNF470, MYPOP, AKAP1, ACYP1, ARHGDIA, KLHL10, POLR3F, ARNT2, ACBD4, ULK3, BTBD18, CELF6, BTBD1, ARHGEF25, RASL11A, KCNS1, EIF3A, NAPA, NDN, MNT, TMX3, ALG8, AVP, RAB15, CHRM4, MED9, CADM1, LMO7, FAM168A, NRIP3, SSTR2, LTBP4, TCP11L1, B4GAT1, PDCD2L, CCDC6, WDHD1, TMEM117, XK, UBE2G1, AP2B1, JOSD1, DCLRE1A, PIGQ, TUBB4A, MEIOC, NYNRIN, VPREB3, ABCG4, CX3CL1, TERF2, MAP7D2, APP, GSTO2, PCBP3, TM9SF2, TJP3, PEAK1, GOLGA2, NUDT10, CDKN2D, SEL1L, PCSK1N, CAPRIN1, MTMR4, UBL4A
Column: elife-70779-fig8-data2.xlsx-Raw_enrichment_results-Unnamed_454
Caption: of the adjusted p-value of each term. See also Figure 8—source data 1 and **Figure 8—source data 2**  Enrichment results of the genes in the consensus module (colored ‘turquoise’)

Genes (305): CDC50B, RBP5, CHST15, EDN3, GRB2, FAM163B, RPAIN, KIRREL3, SYNDIG1L, RETREG3, DDX6, GLB1L3, MAP4K2, NTRK3, RILP, PLEKHA1, NECAB2, CHRNA5, ESRRB, ZNF365, IPO7, C2CD2L, GLT1D1, NAB2, CBX5, CEMIP, RASL10B, CCDC6, SENP3, NAA20, KCNMB4, PCCA, MED26, TMEM191B, PPFIA2, SNRPN, SLC16A7, ACTR6, MAP1S, DACH1, AMIGO2, SC5D, PROSER3, BRINP1, RNMT, KIF11, AKAP1, PTGIS, ALG12, PRICKLE1, NUDT11, SEZ6, MMP15, HDHD2, GATD3, CABIN1, CPNE7, TADA2A, SYNGR1, TIMP2, DBF4B, RNF24, TLK2, STXBP6, CCNDBP1, MAFG, CHP1, SLC29A2, AMBRA1, DYNLT3, CALM1, CACNA1H, PIK3R2, SPIN3, CRY2, HSD17B12, CORO1C, EXOSC6, SLC47A1, ST8SIA5, LANCL3, HAP1, CCT8, TRAPPC2, TSC1, RHBDL1, DCUN1D2, FAM168A, C17orf107, FLT3, ZNF248, ZNF585A, SPNS2, NELL2, NPTXR, ACYP1, LRFN3, CDKN1B, FBXO22, LBHD1, PRSS36, PPP5C, POLR2C, FRY, BEGAIN, PWWP2B, NDN, NOVA2, INPP5J, ZFP91, GRIA4, LRP3, MN1, PMM2, LINGO1, TRIP11, ZNF689, DENR, CITED1, SLC27A2, SREBF2, RAB6A, PRRT2, NR4A1, WFDC2, CDH8, STS, CARM1, TRUB2, ARPP19, BAIAP3, RAB40C, ARHGDIA, MYCBP2, ACLY, CCIN, CREB3L3, RAP1GAP2, ZFYVE27, USP35, SIM2, DUSP3, APMAP, COL6A1, TESMIN, MICU1, CHUK, CDIN1, MEIOB, FTCD, SYAP1, B9D2, EIF2S1, JPH3, SUDS3, PACS1, ZNF667, SERGEF, WIPF2, FAM241B, DACT3, PI4KA, CSTF3, SLC35F4, CABYR, ZNF541, TMEM143, CDK8, ICAM5, MANSC1, ZNF25, ABCC1, ZWINT, WDR25, TM9SF2, SORL1, FAM219B, LRRC36, G6PD, AACS, SPAG4, SUMO3, EPOP, CNKSR2, P3H3, CAMSAP3, GNPTAB, EIF3C, ASXL3, PPP2R1A, TUBGCP4, PCP4, IRF2BPL, MATK, CD226, GABRB3, NKRF, PPM1E, RAD23A, ABITRAM, FLYWCH1, ELFN2, EBF3, MAPK8IP3, TBC1D16, IL17RA, PNPLA5, RLIM, TTC36, MGRN1, GTSE1, FXYD7, PRKCB, NUDT14, OTUB1, HSD11B1L, SSTR3, NDUFA9, NFE2L1, BRI3BP, GRK5, TRUB1, OTUB2, JOSD1, FBXO34, ZNF575, CHAF1B, SPTBN4, USP2, FAABTP, DNAJA4, EIF4ENIF1, RIT2, ARF3, DGCR2, C17orf100, ACTN1, DKC1, GNB5, NOTUM, KLHL22, SLC30A4, ZNF304, CD276, PSMD11, UBOX5, PIP4P1, GPR176, ADAMTS5, ZNF875, SMIM17, ZPR1, TRIM37, CILP2, ENO2, CDON, TRMT6, LASP1, HEXIM2, PRR19, GGNBP2, ADCY9, JSRP1, NKPD1, ABCA3, DOC2A, GRIN1, DNAJC25, CNFN, ASS1, TPX2, ANKRD26, KIF21A, SP6, ASB7, FJX1, TM6SF1, CRABP1, KLC2, SORCS3, ATP2B3, ARIH1, DDX24, FBXO27, THY1, HNRNPL, SLC39A4, ZBTB7A, CARMIL2, GALC, GLYR1, GID8, MCAT, MTMR4, RAI1, OTUD5, AAGAB, EIF1AD, RAB40B, HSFX1, CSNK1G2, SYT13, RAB26, WDR4, COG1
Column: elife-70779-fig8-data2.xlsx-Raw_enrichment_results-Unnamed_455
Caption: of the adjusted p-value of each term. See also Figure 8—source data 1 and **Figure 8—source data 2**  Enrichment results of the genes in the consensus module (colored ‘turquoise’)

Genes (308): ATRNL1, ZNF570, ESCO1, PYDC1, CFAP61, P2RX5, GSPT2, CDIP1, CTXN2, TMEM38A, PCNT, ZNF592, ANKRD24, PARD6A, RTL6, CYB561, PDE4A, ADRA1D, FAM234B, RAB3A, KIFC2, CAMTA2, GGNBP2, MEIOB, RINL, PJA1, MASTL, DOK4, LTBP4, ZNF25, PTGR3, CFAP119, KREMEN2, TPSB2, CLTCL1, ZFR2, PRDM12, SRRM4, MYBBP1A, ZNF521, MSANTD4, RPUSD4, ZSCAN29, SCEL, PPME1, MAFG, KRT81, PDZD4, ARK2N, MEGF8, BAIAP2, NT5DC3, GIT1, MLLT1, EVPL, SORCS1, PDXP, TLNRD1, PBX4, GDPD1, WNT10B, ARMH4, CFAP20, SHD, ZNF385C, MPP2, MCU, TAFA2, GALNT8, CCNF, SNAP29, SLC35C1, CORO7, ADAMTS13, PPP4R4, CHRNA5, SLC7A1, ALG12, RPA1, RAC3, GLYR1, SLC38A1, KLC2, GRIK4, CST6, MEIS2, SYNGR3, NOL4, MAP3K14, DGCR6, PIP4K2B, SPTY2D1, TBCD, COL13A1, CTIF, WASF3, TMEM229B, UNKL, PTPRR, SYT16, RAB37, EIF4ENIF1, MGAT3, BMP2, SLC2A13, KL, FBXL16, DHRS11, BOLA2, TMEM121B, INPP5F, AACS, PHF20, GRK3, ELFN2, RBBP7, SFRP5, LRRN4CL, DISP2, RTTN, ZFP28, CACNG3, RTF1, MOV10L1, ESRRB, PHLDB3, CDIPT, KCNN1, YBX2, NEXMIF, TLCD3B, ZNF33A, AP1S2, SVOP, SLC6A15, CALM3, TSPAN18, PEAK1, KCND1, STRN4, LRRC4C, CDC6, PUS7L, LGMN, ALKBH6, CBX4, BTBD2, FBXO3, HDHD2, LINGO3, PPP2R5B, ZNF219, AARS1, RHBDL1, CORO6, SNRPN, BTBD6, LRFN1, SORL1, RBP5, ZNF569, DACT1, GALNT16, NPTXR, UBASH3B, TSPAN7, AREL1, ZNF222, MAPK8IP1, IGHMBP2, THY1, BEAN1, BCAS4, EXOC6, PRDM15, COCH, AKAP10, SPATA2L, GAS6, KIRREL2, SHROOM2, SIM2, ZNF528, HINFP, SYNGR4, CHRNA3, TTC7B, CRABP1, SPATA7, KIF3B, METTL22, QTGAL, NPAS4, EGR2, ENTPD6, KLHDC4, TMEM245, FAM24B, RAB14, INPP5A, CD99L2, RRP1B, DBH, ZNF835, PCCA, RAB6A, ADAM11, FGF14, NOMO3, BORCS5, ATP1A3, ZNF365, NOTUM, GNG10, GLB1L2, CLEC4G, KREMEN1, TP53BP1, CBX6, EXOC3L2, LSM14B, EIF4G2, MYO5A, INSYN1, GABRA5, UBE2Z, TMEM132C, ZGLP1, OAT, RNF208, KLHL34, GNE, ZNF772, GABPB1, TIAM1, IRF2BPL, CCDC86, SLX9, SLC38A8, KLHL10, SLC27A4, TBC1D3L, CCDC62, SLC37A4, MZT1, CHRNA4, FXYD6, BBS4, R3HDM2, EPX, TUBG1, CNIH2, FASTKD5, TRIM37, TTLL12, RPP25, TMEM132D, SPATC1L, ATP6V0D1, NACC1, DEPDC5, IDH3A, XK, SNURF, BEGAIN, CLSTN3, FXYD7, CACNB1, TCERG1L, PARPBP, YIPF2, RNF113A, CIPC, PIGS, CASKIN1, MPP1, DLK1, GNB3, AIRE, NARS2, MESP1, ZNF519, MYZAP, MAP2K5, TM2D3, HLCS, WNT8B, TCP10L, SLC7A4, UBE2D1, FXR2, FLRT1, IKBKG, PABPC1L2B, UPK1A, B4GALNT1, SEPTIN3, PDE1B, PNPO, PITPNM3, TRHDE, ACOT8, TOM1L2, TMEM25, USP7, COL2A1, CDK5R1, ATG13
Column: elife-70779-fig8-data2.xlsx-Raw_enrichment_results-Unnamed_456
Caption: of the adjusted p-value of each term. See also Figure 8—source data 1 and **Figure 8—source data 2**  Enrichment results of the genes in the consensus module (colored ‘turquoise’)

Genes (307): MAGEE2, DUS1L, B3GAT1, UGCG, BAHD1, CAPRIN1, HSP90B1, DDN, SIRAL2, NKX1-2, IGSF22, ZNF575, AMIGO2, MARK4, ITPKA, NTRK3, WDR24, NMRK2, FBXL19, ADGRA1, SEZ6L2, SLC39A6, KLF5, SCAMP5, CREBL2, TUBGCP4, DNMT3B, LRRC37B, KRT222, SLC66A2, ACTN1, MTHFD1, USP5, SCN4B, DGKZ, KCNH4, LSM12, CBX7, SPIRE2, HCN4, GDPGP1, TNK1, ZDHHC15, CKAP5, FAM222B, GLT1D1, SLC2A14, CORO6, PPM1H, NTHL1, CIT, SIPA1L3, POLR1E, RPS6KA5, DBP, HIF1AN, TENM4, MGRN1, FIBCD1, YPEL2, UBL3, PVALEF, ABCG4, NALF2, MARS1, BRD3OS, SCML2, GABRQ, DUT, PTCHD1, MIS18A, CHGA, SEPTIN5, UBXN6, KIAA0753, SHD, TBCEL, CARMIL2, RTN4RL1, CRHR1, ZNF28, SEZ6L, ZDHHC22, EFTUD2, DNAJA3, CYP26A1, KRT8, PPP2R2D, FGF14, ZSWIM3, STIP1, GDPD1, GCAT, DACT3, P4HA3, HYOU1, DYM, ACACA, STOML1, ATXN7L3B, SOCS7, KCNA1, FOXH1, ARK2C, GIT2, GRIPAP1, YPEL1, CDCA5, NELL2, FDX2, CABLES2, MLST8, LARGE1, DYRK1A, CHAMP1, CFAP410, AASDHPPT, GLT8D2, NOTUM, SRPRA, RAB2B, GID4, MRM1, GFRA1, GNG13, TEDC1, ACE, CRTAM, TMEM191C, ARCN1, PKMYT1, CMTM4, NDFIP2, DGCR2, CACNA1A, SMIM17, CDIPT, CIPC, AKAIN1, METTL1, IDH3A, RAB18, TUBG2, PRR14L, TUNAR, LIG4, CLIP3, XIAP, LRFN3, ARHGDIG, GPR176, MYO5B, LZTS3, ZNF549, DLGAP4, HLCS, ECD, ALDH1A2, NFE2L1, TIMM50, ZNF14, GAL3ST3, ZNF33B, PCBP3, IL17RA, ZNF33A, GOLGA8H, PRPF19, SNURF, SLC39A9, USP22, UBASH3B, PRR36, KATNB1, EGR2, PEG3, PDXK, DKC1, GABRB3, TSPAN19, GALNT18, FRRS1L, RORA, ADNP, KIRREL2, THAP11, PANX2, SIN3B, ABCB9, CBX6, EFNB3, C10orf88, RIMBP2, CBLN2, UBE2I, CSNK2A2, GRIN2D, ASIC2, CCDC184, HCCS, SKOR1, MAST3, ZNF385C, ANKRD52, MAPK3, CDT1, RBBP7, DLK1, ARMC7, GRIK4, BSCL2, TP53I11, TACC2, INSM1, AP3D1, ZNF554, NXPH3, GLTPD2, BTBD3, XPNPEP1, ZNF574, GALR2, EGLN2, NAGPA, TMEM191B, ZNF285, MAGED1, CRY2, MAP1A, CYSRT1, ATP2A3, OCEL1, YWHAH, STARD5, TIMM29, TMPRSS9, ATP6AP2, SULT4A1, ZKSCAN2, PRNP, FANCA, GSG1, USP12, AIFM2, PELI3, IRF2BPL, PYGB, PABPC1L2A, CNIH2, NBEA, TDP1, DAAM1, KCNQ2, HAPSTR1, GLE1, TMEM132C, CACNA1I, RTL1, ENDOV, TEX30, ZNF793, CRB3, TRHDE, NEFH, API5, SLC2A6, DACT1, DAB2IP, CLSTN3, PDE4C, NRBF2, FKRP, TAF4B, RMC1, ZNF843, USP7, TFAM, TCF20, CARM1, PPHLN1, CTIF, L1CAM, ESRRB, CHRNA3, TSPOAP1, MOV10L1, DMXL2, DNAJA4, MBTPS1, STRN3, RAB39B, STAC2, EPB41L3, TP53AIP1, GOLGA7B, RASGRF1, TSPAN7, IFNAR1, TPCN2, TEDC2, TFF3, IL34, CHRNA5, TTC39C, SLC29A2, MAPK8IP3, LASP1
Column: elife-70779-fig8-data2.xlsx-Raw_enrichment_results-Unnamed_457
Caption: of the adjusted p-value of each term. See also Figure 8—source data 1 and **Figure 8—source data 2**  Enrichment results of the genes in the consensus module (colored ‘turquoise’)

Genes (308): CHRNA3, PTGR3, MAGEE1, DNAJC28, SYNGR1, HSDL1, TMEM63C, GSK3A, GINS3, ZNF540, GATD3, POLR1G, PRDM11, KCNJ12, FLOT2, RHOT1, RAB39B, SEZ6L2, GUCY1A2, GLYR1, TMED3, NEXMIF, CERK, KCTD1, DDX28, CDIP1, USB1, SSBP4, PPP1R3F, TMEM266, CASK, PSTK, ABHD8, ALG1, CACNA1H, DPH1, CRABP1, PLEKHD1, SRC, ZNF382, TADA2A, TMEM106C, CTSA, PRDM15, RTN1, MAPK8IP1, DOC2A, AP4S1, ENO2, GPR19, TMEM121B, PRDM10, MPZL3, EPB41L3, CBFA2T3, FUT1, NMT1, PIK3R2, ISM1, LOC122526780, RFPL2, RETREG3, SULT2B1, TOX4, PGP, THOC5, YPEL1, KCNC2, KATNAL1, PEX26, EIF2AK4, PPP1R16A, SPMIP5, NPTN, BICDL1, B4GAT1, SC5D, SBF1, TOM1, RNF157, MPP7, DPYSL4, ADAMTSL2, NPTX1, RBFA, VPS51, PGAP3, PLPP7, IQSEC3, CSTPP1, DPY19L2, IRGQ, MAP1LC3A, ATP6AP2, SEMA4G, HS3ST4, PSMC1, PLEKHA1, NIPA2, PGAP6, ZNF180, RORA, VAC14, KNDC1, TMEM200C, OCEL1, CDKL5, GSKIP, TMEM132E, ACACA, HDAC5, TXNRD1, TUBB4B, CCR10, EPOP, RHEBL1, EEF1A2, KCNQ2, SPOP, RASGRF1, TBC1D24, NRBF2, CNNM1, DYRK1A, SPTAN1, PITPNB, C14orf132, RASL11A, CBX7, PNPLA3, HAPSTR1, FHOD3, DDRGK1, KRT17, ANO1, ANKRD42, MINK1, KCNG1, DRG2, GLT8D2, GNG7, GABRA5, PDE4A, ZNF749, SLC16A8, YPEL2, DDX6, CRTAM, SMNDC1, GNB1L, BAIAP3, SYNJ1, POLR2A, ZSWIM4, PGM2L1, MYBBP1A, CYP1A1, ZDHHC22, EPB41L4B, FBXL16, ABRAXAS2, CAMSAP3, SLC2A3, ZBTB7A, BMS1, MAGED4B, TLN2, TEKT5, HSP90AA1, RNF43, ZNF77, NTS, ATXN7L3B, SYNGR3, COPS2, LRRC20, SLC37A1, MOAP1, ZNF33B, SAFB, DKK3, DCAF12L2, VPS35, SPIRE2, APMAP, B9D2, SF3B2, HSD17B12, GPR68, GRIN2B, ZNF468, CLTCL1, LHX6, POLD3, KCNA5, ZNF93, UCHL3, SMARCA4, PARD6A, ZBTB25, DNASE1L1, RTL1, STRN4, MAP1A, PEG3, CACNB3, LINGO3, PRICKLE1, TGFBR3L, FASN, PANX2, NSDHL, RNF26, PGK1, NPAS4, GNG3, FOXRED1, PARP2, REXO5, CS, RSPH14, PTPN5, MSL3, CHRNA7, GRB2, PABPC1L2B, MAP3K10, TMOD2, KCNN4, DNAJA4, MBD1, STX1B, DYM, DNAJC9, LTK, CIPC, ZNF521, LRRTM3, CHRM4, FSD1, SLC38A1, SLC2A14, SLC25A17, FSCN2, MYO5B, ZNF774, LIG4, PHYHIPL, RAC3, KCNH4, UBE2Z, KCNK4, RRAD, SYNE4, RAD51, DET1, TMLHE, GLT1D1, ZNF48, REPS2, CACNB1, EFNB2, FBXO10, KCNH6, GALNT16, KIF5A, ZNF213, PDHX, RIMBP2, DGCR6, LRFN3, MYO16, COL6A1, PPIP5K1, MAPT, ST8SIA5, SLITRK1, SUMO3, ATP23, RBP4, CLTC, KCNAB3, ARHGAP35, EID2B, CA4, MEX3B, DPP3, VPS11, WDR5, ATP2A2, RAB26, ZNF551, SUSD1, DCLK1, SLC6A4, RRP7A, DAAM1, TCF25, PITPNM2, XKR7, VWCE, YWHAH, JHY, CABYR, MMP17, KRT18, SPINT2, SLC23A2
Column: elife-70779-fig8-data2.xlsx-Raw_enrichment_results-Unnamed_458
Caption: of the adjusted p-value of each term. See also Figure 8—source data 1 and **Figure 8—source data 2**  Enrichment results of the genes in the consensus module (colored ‘turquoise’)

Genes (304): GRIN2A, MESP1, TUBGCP2, GNG13, ZNF689, CREB3L3, HSPH1, SAMM50, UTP14A, NALF1, NGB, FAM117A, EVPL, FASN, UNKL, TADA2A, KITLG, AIRE, MINAR1, DNAJC28, FTCD, TSPAN18, ORC6, C17orf107, KRTAP5-7, KICS2, TLE5, NSMF, PRR36, ZDHHC24, MAGEE1, STMN3, FJX1, BAIAP2L2, ZER1, DIRAS1, LEO1, PRDM15, MMP21, MGAT3, RND1, PTPN3, RAB35, SEPTIN5, SNAPC2, DPF1, ALKBH8, CA4, CCDC47, TMLHE, ACBD4, THAP11, PGAP3, UPK2, USP2, PSMD11, RTL10, EID3, BUB1B, CKMT1B, PABPC1L2A, TXNRD1, ZFP64, TIRAP, CALB2, ALKBH6, ZNF778, ARHGEF7, PACSIN2, TMEM132D, TAF4B, CSNK1D, TTC9C, CDKN1B, NF1, PTMS, GALR1, NOS2, PVR, CASKIN1, SLITRK5, CCDC88C, WDR4, PRC1, DUSP5, SLC16A7, MC1R, TUBA1B, HDHD2, KCNN4, PELI3, PIP4K2C, ZDHHC13, RPAP1, CLTCL1, MBD2, SIX4, HSP90AA1, MED31, TLK2, CD276, MRPS16, ABHD8, SPRYD3, WNT3, KCTD13, TPSB2, ENTREP2, MMP17, ELL, ATRX, ATOH7, NLE1, TMPRSS9, TTC9B, ZNF671, ENTPD6, ATP6V0C, STK32C, ULK1, MYO16, SYN3, DNAAF9, DYRK1B, GLCE, SPC24, ERC1, NTHL1, TRMT6, TAFA5, DUSP14, ST13, PRPS2, FAM163B, TMEM191B, DIAPH2, ZNF549, CASK, DCC, ZNF653, SHANK3, DPAGT1, CCDC177, PPIP5K1, ADARB1, UBR7, HSD11B1L, DENND6B, FXR2, PIP4P1, INIP, GNAZ, WAC, FKRP, TCF25, DHDH, LRRTM3, ZNF668, GIT1, APLP2, KREMEN1, PHOSPHO1, BBC3, ZDHHC22, PDE4C, SCG5, POMT1, SYTL2, CNTNAP1, SPOCK2, DDA1, TVP23A, PDZD7, NPAS4, DUS1L, DGKZ, TOMM5, MAPK1, HSPA12A, CPLX3, GSKIP, CALM1, TUBGCP5, LRRC10B, LGI1, NEU3, CHRNA5, JKAMP, TUBG1, SOHLH2, C20orf203, REM2, PIP4K2B, SYNE4, RBFOX1, METTL22, LMO7, LDAF1, H4C16, KDM8, GGN, PUS7L, GALK2, FOXRED2, PEAK1, ZNF66, MICAL2, PNMA3, GCHFR, HAP1, SLC2A3, ARHGAP28, TMEM63C, ZNHIT2, SGSM2, PALM3, LRRC36, BMS1, ALOX15, TFF3, FAM24B, NHS, KANSL2, ASB16, NDRG4, CLCN5, TRIM37, ZNF845, APBA2, BAIAP2, TMEM145, CCDC6, RAB11FIP3, VRK1, QPCTL, RNPS1, FLT3, NIPSNAP1, ALKBH5, PACS1, ANAPC7, SLC39A9, RASGRF1, LIPG, ESRP2, RET, DEDD2, RFPL2, MLX, CHRDL2, MGRN1, PRPSAP1, ACP2, HSPA8, MPND, M6PR, EFL1, ZNF285, ZNF335, TASP1, ZNF749, ATG13, ZNF263, ADAD2, ATP6AP1, KCNC2, FAM156A, COL5A1, SBNO1, RABGAP1, TPM1, KCNJ4, YIPF2, CDH2, JHY, RBP5, ALOX12B, MLST8, SLC33A2, MMP24OS, SORL1, TLCD3B, SIM2, C2CD4C, AKAP6, PSMD3, CELF4, SYNGR1, TUBA8, SPTB, OSBPL8, SLC9A7, PDHA1, VSTM2L, GOT1, CHST15, CATSPERZ, SYT13, CFAP20, ZNF839, TTC36, AMIGO2, SPRYD4, TMEM200C
Column: elife-70779-fig8-data2.xlsx-Raw_enrichment_results-Unnamed_459
Caption: of the adjusted p-value of each term. See also Figure 8—source data 1 and **Figure 8—source data 2**  Enrichment results of the genes in the consensus module (colored ‘turquoise’)

Genes (299): PGBD4, KCNG2, ARHGEF7, RAB12, PIGQ, VPS33B, SYT7, FKBP11, NDUFAF5, ADAMTS8, DDX21, CYB561, SLC9A7, CAPS2, LHB, SPINT2, ZNF549, B3GLCT, RND1, TRIM69, DNAL4, MBD2, ZSCAN1, C17orf100, CDK16, RASGEF1A, MESP2, PTPRM, CCNF, C2CD2L, TIMM29, VSTM2B, TBC1D13, KIF23, TGFBR3L, INSYN1, CLIP3, UPB1, FGD1, GPN3, CLSTN3, ANKRD24, AP2B1, USP7, GSG1, CDH24, TMEM132E, H2AJ, SLC37A1, CIC, GPR179, PLCXD1, MAPK6, DMWD, FOXK2, MEGF8, L3MBTL2, WNT5B, GINS1, GNB1L, PGK1, CSNK1D, PKD1, PRPH, ARK2N, FSCN2, DBNDD1, CCNA1, NELL1, LRRC14, GSPT2, ALG12, ALOXE3, ZNF180, LASP1, TOMM40, RTN1, CALY, GALR2, P3H3, LRRC37B, OLFM1, IDH3A, PKNOX1, ECPAS, VAT1, TRPM2, DPP3, MICU1, ZNF546, GTPBP3, UBXN6, PPP3CB, DYM, AP1B1, PVALB, GART, ECSIT, LIG4, SCN4A, ARHGEF25, ME3, RNPS1, RPRML, COL2A1, TBC1D3L, ARVCF, STRBP, TOM1, RPS6KA5, ADAM21, XRRA1, GSG1L, THY1, PELI3, DGCR6, TAFA2, SLN, DNAJC5, FASN, ZFP37, IGFBP6, CA12, SLC32A1, TLK2, ASMTL, CYP24A1, MIEF1, PHLPP2, MNT, ZFP3, CTXN1, BCL11B, APPBP2, GLYR1, DISP2, RAB40B, ARNT2, TMEM59L, KLHL10, KCNJ4, HLCS, RET, ULK1, SPRED3, GPX2, GOT2, LRRC4C, TMEM186, RUNDC3A, ADGRL1, FRMPD1, RAB3D, OBI1, CHRNA3, SOX1, YPEL2, MYADM, ARCN1, KRTAP5-8, ZNF219, SLC35G1, HDIP1, UNC79, CTCF, ZNF839, MAP7D2, ITGA3, PDPK1, GABPB1, CDH22, PARVB, UBASH3B, CABP7, NGB, GLS2, PNMA6A, KIRREL3, ZDHHC15, CHRM4, MGAT3, MC1R, ZIK1, MBD1, RMI2, CPNE7, NPAS1, MIEF2, PCBP3, JMJD6, CHRNA7, SPATC1L, SYT1, POLRMT, ZNF222, SPTBN4, LONP1, M6PR, TMEM117, TP53I11, SNRPN, KCTD1, CLMP, RAPGEF1, EFNB3, MINAR1, SLC7A1, RHOV, PLEKHD1, MADD, RBM20, DIRAS1, PPM1F, ENTREP2, CSTF2, ZNF365, TPBGL, BMAL1, FOXJ2, B4GALT6, WIPF2, ESRP2, DNMT3B, C10orf88, TMEM97, LARGE1, TRAF3, GNS, ZNF41, SLC8A2, PRSS8, HSPA8, MLST8, SLC25A14, SFXN3, CHGA, TMEM223, WFDC1, CAPN1, SLC41A2, SCML2, CUL2, KLC2, SLC35C1, OAT, HERC1, CRYM, TTLL1, HEXIM1, BMP2, MAPK8IP3, SRP54, UBE2I, ESRRA, SIRT4, CCR10, CDC25B, ATF7IP2, UBL4A, CPEB1, RPS6KA6, DCT, NF1, SIX4, PWWP2B, CSNK2A2, CKAP5, GABARAPL1, ADAM12, PNPLA7, VPS39, MAPK3, CFAP119, AP1S2, CHUK, PRMT7, NXPH3, CKMT1A, OR2C1, CACNA1H, SPRY3, ULK3, MMP24, ATOH7, ST8SIA3, TMED8, SLC38A6, DBH, CTSF, PDZD8, GALNT9, NUDT4, DDA1, GLTPD2, VRK1, GNA11, TMEM191B, HYOU1, SSBP4
Column: elife-70779-fig8-data2.xlsx-Raw_enrichment_results-Unnamed_460
Caption: of the adjusted p-value of each term. See also Figure 8—source data 1 and **Figure 8—source data 2**  Enrichment results of the genes in the consensus module (colored ‘turquoise’)

Paper: PMC9005191 (part 49 of 167)
